Paper: PMC3166909
Gene lists read by software from the paper's tables and supplementary files (Rummagene). Names were converted to human gene symbols, whatever the organism studied; row order is not kept.

Column: 1471-2350-12-104.nxml--Unnamed_4
Caption: We identified seven candidate SNPs of high priority from the AJ discovery dataset (Table **2**)  Top Candidate SNPs from the Ashkenazi Jewish, NINDS and CIDR/Pankratz et al 2009 DatasetsGENELOC10055836SLC25A48UNC13BIntergenicSLCO3A1NSFWNT3
Genes (5): NSF SLC25A48 SLCO3A1 UNC13B WNT3
